Gene lists read by software from the paper's tables and supplementary files (Rummagene). Names were converted to human gene symbols, whatever the organism studied; row order is not kept.

Genes (13): RHOB FOXO3 PAK1 S100P CASP2 GLUL DUSP5 TIMP3 IRS1 ALDH5A1 GFPT2 GLUD1 MET
Column: pone.0050249.s009.doc-0-Gene_Symbol
Caption: of the above genes in normal primary human mammary epithelial cells (HMEC) by qRT-PCR (**Table S5**)  Expression levels of selected genes in three models of DCIS in comparison to normal human mammary epithelial cells (HMEC). The expression of all genes by qRT-PCR was normalized to that of β-glucuronidase (GUSB) as a housekeeping gene. The values in the table are Log2 (Fold Change), positive values indicate up-regulation in the DCIS model (highlighted in green); negative values indicate down-regulation (highlighted in red).(DOC)  Click here for additional data file

Genes (249): MTCL1 KRT6B TLL1 ASPA PCOLCE2 LRIG1 NRSN2 HEPH NTRK2 ALDH5A1 INPP5D SPSB1 RIN2 TCN1 ADGRG1 CCL20 KCNB1 MAB21L4 GALNT15 GRHL1 ITGA10 CHST2 SELENBP1 CDC50B OSR1 NGEF ETNK2 UCN2 SLC26A2 CA9 DPT SFTPD DENND2C PAK3 FZD2 SERPINF1 SCRG1 GPC4 DLK2 ELF3 ICA1 CCN5 CD180 FBXO27 TGFBR3 PLEKHB1 PAPLN DHRS9 ADGRL3 TIMP3 SPRY4 CORO6 CPVL TRMT9B B3GALNT1 LCN2 KRT80 LRRC8B PROCR COL1A1 LRAT S100A1 ABTB2 CD70 DEFB126 IGFL2 CDH19 CCDC146 TNIK CP TSPAN15 GATM DCN CD164L2 CHDH BASP1 HOXA7 TMEM125 GJB2 DSEL COL4A6 SDC3 MT1E NCAM1 DOK1 SUGCT CNTN3 SUSD2 S1PR4 S100P ATOH8 CLDN9 MELTF POSTN TOX2 FSTL4 SLC7A2 ARL14 TOR4A ID3 ANKRD2 PDPN PLA2G4F ALPP KRT6A CSF1 CLEC2B NSG1 NOG MSLN KCTD14 ACKR1 TBC1D30 ITPRID1 RASL11B CREB5 BSPRY TJP3 SCD CPE TRIM9 TWIST1 ZEB2 MYEOV SLC2A14 PRSS22 LOXL2 LMTK3 TRIM35 TGFBI MRGPRX3 KCNK5 COL17A1 BEST2 ANKRD13B JAM3 C1R EDN2 MMP28 CX3CL1 BEX2 PLCH2 SPINT3 TMSB15B C6orf141 ZNF22 FAM110B GLI3 CHAC1 CALML3 RIPOR2 TP73 COL8A1 HTRA1 GLRA1 GRHL2 ALOX15B GGT6 CERS4 FREM2 APOD SEPTIN6 AGR2 BCAS4 KHDRBS3 MAOB SHF RIN1 COL2A1 TNFRSF12A TDRD6 KLF15 C1QTNF1 MAPK13 PMP22 RGS2 ADH1B KRTCAP3 TLR2 IGH RAP1GAP BICDL2 NID1 FOXO1 CHRM3 CD7 BGN QRFPR LBH SLITRK5 A4GALT RAB25 SCRN1 MYL9 APOE SERPINA3 CAPN6 CDH13 HSD17B11 SMPDL3B FKBP1B KRT14 LRRK2 PRSS21 SLC16A14 SEMA4A DQX1 RFX2 LAMB1 CYP4F12 PDGFB PLEKHF1 ESRP1 HIP1 PDE1C FLRT3 LIPH CLDN4 NFATC4 KLHL38 KRT7 FGFR3 SIRPB2 COL7A1 SYCP2 HNMT EVPLL ZBTB16 CADM3 TMEM278 PCDHB11 UGT8 PHGDH FUT3 HROB IGSF9B SLC9A9 MMP2 RNF150 SECTM1 SEMA5B SLC47A2 TINCR CSF3 PCDH7 ITGB4 GXYLT2 DST CD74
Column: pone.0050249.s007.doc-0-1
Caption: and SUM225, with 295 significantly differentially expressed transcripts common to all three DCIS models (**Table S3**)  Significantly differentially expressed genes common to all three DCIS models (MCF10.DCIS, SUM102 and SUM225) in comparison to MCF10A. The values in each column represent the log2 fold change in a DCIS model over MCF10A with adjusted p-value. “Inf” indicates that no reads mapped to that DCIS model.(DOC)  Click here for additional data file

Paper: PMC3516505
